Paper: PMC9146581
Source: Rummagene, which extracts columns of genes from supplementary tables. Genes are given as human symbols even where the study used another organism, and not in the table's order.

Column: vaccines-10-00761.nxml--Unnamed_0
Caption: The pairwise correlation coefficients among these five genes are presented in **Table 4**  Pairwise Pearson’s correlation coefficients: The upper triangle is for TPM data, and the lower triangle is for EC dataABCB6KIAA1614MND1RIPK3SMG1
Genes (5): ABCB6 KIAA1614 MND1 RIPK3 SMG1
